Paper: PMC9025386
Gene lists read by software from the paper's tables and supplementary files (Rummagene). Names were converted to human gene symbols, whatever the organism studied; row order is not kept.

Column: ijerph-19-04839.nxml--Gene
Caption: search PubMed for identifying published studies with both genes and AD/dementia. As shown in **Table 2**  Co-occurrence analysis of the identified 31 probes (29 genes) and AD/dementia in published literature and corresponding test AUCNUP214RAB3DCXCR20.5300.502TMEM700.611TADA2BMED25ZNF649YIPF3XPO4FDX1SMUG1CHMP1B0.473CAMKK2FCGR3AKIAA1644TXNDC9S1PR4ETS1SLC8A2GLOD4TGS1AKT2CLN3SFRP4ENSAMYL1RABL2B || RABL2A
Genes (26): MYL1 SHISAL1 SLC8A2 GLOD4 CLN3 NUP214 FCGR3A TGS1 XPO4 FDX1 TXNDC9 CHMP1B CAMKK2 TMEM70 S1PR4 AKT2 ZNF649 TADA2B ENSA SMUG1 RAB3D CXCR2 SFRP4 YIPF3 MED25 ETS1
